Paper: PMC11984592 (part 1 of 2)
Source: Rummagene, which extracts columns of genes from supplementary tables. Genes are given as human symbols even where the study used another organism, and not in the table's order.

Column: mmc1.xlsx-Annotation-MyList; mmc1.xlsx-Annotation-Gene_Symbol
Genes (159): TTR AHR ICAM1 TPSAB1 MMP8 MAPK1 PTPRC HPRT1 ALK PIK3R1 ITGAL ADAM17 TNF CTSD PIM1 OPRK1 ADA TLR9 ELANE AKT1 IL6 PIK3CD REN PTGS1 LTA4H NOS2 HRH2 ALOX15 PTGDR MMP13 PLA2G2A RORC CYP1A1 PRKCA F2 PRKDC LGALS8 PDGFRA AR PTGER3 SYK IL2 MAOB CCR3 MMP1 ITGB3 PIK3CA CHEK1 APP VCP MCL1 HLA-A SHH RIPK1 TGM2 SLC2A1 GUSB CXCR1 TYK2 PTGS2 FPR1 PGR CFTR GAPDH TRPV1 ANPEP SIRT3 FKBP1A OGA LCK MTOR PIK3CG XDH GBA1 CHRNA7 ITGA4 PRKACA CALCA EIF2AK2 PNP ITGAV MMP3 ITGB2 AHCY VEGFA CDK2 TACR1 MAPKAPK2 PTGER1 CTSB CD38 CCR5 PPIA FGF2 CYP3A4 KCNH2 CD81 HSP90AA1 PARP1 XIAP MAPK8 ALOX5 JAK3 SRC MMP9 NR3C1 EPHA2 P2RX7 CACNA2D1 SLC5A1 MAPK14 DAPK1 PDGFRB CDC25A ABL1 PLK1 IL2RA SLC16A1 SERPINA6 HDAC1 ERN1 EHMT2 CYP1B1 LYN NAE1 STAT3 KDM1A MPO DPP4 MME NOS1 CTSG OPRM1 CYP2D6 JAK1 IGF2R MMP12 NOS3 HPGDS G6PD SIRT1 FGFR1 CDK1 MAOA CNR1 PRKCD PTGDR2 MDM2 FLT3 AMPD1 ACE CYP2A6 CYP2C19 EGFR FYN IL1B MAPK3 IKBKB EPHX1

Column: mmc3.xlsx-Sheet1-node_name
Genes (122): OPRM1 ITGB3 VEGFA MAPKAPK2 SHH EPHX1 CFTR PRKCA ERN1 ACE IGF2R CDK2 FKBP1A MDM2 SIRT1 PIK3CA NOS2 VCP MAOB ADAM17 MTOR FGFR1 PLK1 TACR1 SIRT3 MME CNR1 PRKCD MMP9 NR3C1 IL2 HPRT1 PLA2G2A PTGS2 CYP1A1 HSP90AA1 AKT1 F2 STAT3 IL1B RIPK1 PPIA CD81 SRC EIF2AK2 SLC2A1 IKBKB ITGA4 ANPEP APP NOS1 PIK3CD SLC5A1 MAOA MMP1 SYK HDAC1 PIK3CG CYP2D6 AHR CXCR1 GUSB TRAF1 IL6 XDH PARP1 MAPK3 REN MMP13 KDM1A CYP3A4 PTPRC EGFR ABL1 MCL1 OPRK1 PDGFRA CTSD CTSG IL2RA ITGB2 PGR PTGS1 ALK LTA4H MAPK8 JAK1 ALOX5 EPHA2 PTGER3 AR PIK3R1 FLT3 CDK1 CD38 NAE1 NOS3 TYK2 LYN CYP1B1 HPGDS CALCA CDC25A ADA ITGAV TTR MMP3 GAPDH PDGFRB FYN RORC CCR5 TRPV1 AMPD1 FGF2 MAPK14 P2RX7 DPP4 CTSB LCK PRKDC PNP

Column: mmc3.xlsx-Sheet1-node_name_1
Genes (26): SRC PTGS2 MMP9 PIK3CD GAPDH PGR IL6 FLT3 FYN PDGFRA EGFR HSP90AA1 IL1B PDGFRB FGF2 STAT3 SYK AKT1 MTOR VEGFA PIK3R1 MMP3 SIRT1 MMP13 PIK3CA MDM2

Column: mmc3.xlsx-Sheet1-node_name_2
Genes (25): MAPK14 MMP9 FGF2 GAPDH MDM2 PIK3CD PDGFRA IL6 STAT3 AKT1 PTGS2 PGR PIK3R1 MMP3 NR3C1 EGFR HSP90AA1 PIK3CA IL1B SRC MTOR VEGFA SYK SIRT1 FYN

Column: mmc3.xlsx-Sheet1-node_name_3
Genes (27): AKT1 MMP9 GAPDH MDM2 APP PIK3R1 SRC IL6 IL1B CYP1A1 VEGFA HSP90AA1 PIK3CA HDAC1 HPRT1 FYN FGF2 TRPV1 SYK MTOR EGFR HPGDS PGR PTGS2 PIK3CD STAT3 SIRT1

Column: mmc3.xlsx-Sheet1-node_name_4
Genes (22): CYP1A1 MTOR HPRT1 STAT3 MMP9 TRPV1 FGF2 GAPDH HSP90AA1 PIK3CA SIRT1 SRC PTGS2 EGFR IL6 PTGS1 IL1B HPGDS HDAC1 APP AKT1 PIK3R1

Column: mmc6.xlsx-1_药物靶点-Column2
Genes (950): PTPN2 CA14 NR1H3 TGM2 TAS2R31 MAP3K9 CA13 GRB2 PTPN6 ADORA3 CALCA LIMK2 CSNK2A2 PEPD GPR174 CHRM1 MAPK8 HCRTR1 PPP1CA HSD11B2 CA3 TNFRSF10A DTYMK FYN METAP2 DAO EPHX2 EPHA3 NR1H2 CCKBR EIF4E SSTR3 SRD5A1 ESRRA SLC6A4 MMP13 TRPM8 NAALAD2 AMPD3 DPP4 CD81 ALDH3A1 GLP1R OXER1 ARG1 CNR1 PTPN22 TRPV1 P2RX7 NR1H4 RNASEH1 AR CYP26A1 CASP7 NR3C1 REN DPP9 EZH2 TYRO3 TDP1 DGAT1 PSMB1 PIM1 CXCR2 MET IL6 TYMP HCRTR2 GRIA2 ACE2 DHODH PRKCG NEU4 PCSK6 HK2 FABP2 CYP1B1 LIG1 PDE10A FGF2 AKR1C3 POLB PRKCQ SLC1A3 S1PR5 CXCL8 EDNRA TUBB3 GRK1 CSF1R TDP2 IGFBP1 BCHE ST3GAL1 PLCG2 SRD5A2 ABCG2 HDAC3 CTSH CYP2A6 CLK2 IDO1 EPHX1 ADRA2B UGCG KLK5 UPP1 PIK3CB LAP3 ESR2 SELL HSPA5 PLAT MAPK1 GPR34 BACE1 CCR8 ACHE TK1 GLA SIRT3 GABRR1 HRH4 CA12 CDC7 TRHR AOC3 ELANE HTR2C TLR9 PTGFR HK1 SLC47A1 HSP90AA1 CARM1 NEK6 PPIA USP10 NR1I3 ANPEP CTSF KIT SLC6A5 COMT MDM2 SLC8A1 CYP2C19 CTSD FPR1 FAAH CDK6 ADH1A CTSK FEN1 DAPK3 MC5R IGFBP4 CPT2 APEX1 CALCRL PGC RPS6KA5 CDC25B CRHR1 LGALS9 LYN PLAUR TLR4 OGT PRKDC MAPK9 ESR1 HTR4 PLA2G1B MAP2K1 MOGAT2 PTPRG PTPRA CREBBP MYLK2 NAT1 ITPR3 HMGCR MTOR TTK DNM1 FUCA1 DPP8 THRA PPARG ADRA2C SLC1A1 SLC6A11 EPHB1 VDR RORA CHRNA7 CTSG CSNK2A1 PTPRC HDAC1 SLC28A3 ITGAL IGFBP5 ENPEP CDK4 SRC CASP9 ODC1 PRKCB CHUK MC1R AKR1B10 CLK1 NQO2 F2 ADH1B PDE5A TNNI3K GIPR SCN9A HTR5A PDE9A HTR1E NOX4 ITK LGALS4 POLD1 IGFBP2 PDGFRB CDK7 LSS G6PD PDE8B DAGLA PTK2 BCAT2 FDFT1 PDGFRA NGFR KDM6B ADCY1 PPM1A PTPN1 PRKACA NTRK1 NFKB1 PTPN11 EPHB6 OXTR ENPP2 TTL STAT3 AMPD2 HLCS SLC22A1 NEK2 CASP2 CAMK4 SSTR2 PGA5 NR3C2 GGPS1 SLC7A5 CA5A SSTR4 DRD3 RELA XDH PNP HRH1 CA4 GPR18 PRMT1 DUSP1 HLA-DRB1 SIRT2 PTGER1 EPHA1 MAP2K3 HNF4A CA5B RAF1 PTPRB STS KDM4A ATP12A BHMT2 CYP11B1 PRKCE HCAR2 YES1 LGALS8 CDK5 HSD17B3 AOC2 SIRT1 CISD1 NAAA PDK1 CACNA1I AMDHD2 CTRB1 PLA2G10 PKN1 GANC NPY5R BRD4 CDC42 ALOX15 GDA GRK7 GRM1 PLK1 ADORA1 CD38 GRIN2B EHMT2 CTSS CHRM2 MAP3K12 PPM1B BCL2L1 MKNK1 FKBP1A CFTR AKR1C1 PTPA CACNA1G DOT1L DRD4 CAMK1 HPSE FABP1 MGMT PTGDR LTA4H PFKFB3 CES1 PIM2 OAT HAO1 NRP1 KLKB1 AMD1 CPB1 PARP1 GLUL PHF8 YARS1 TUBB1 IGF1R PDE2A FABP3 MC3R THRB GRIA1 XPNPEP2 PTGIR HPRT1 EPHA8 TMIGD3 SLC2A1 CASP1 CDA HLA-DRB3 KDM2A LRRK2 HIPK4 EIF4H ADRA1D ALOX12 CHEK2 KLK1 PYGM KDM4E CTSB MKNK2 ESRRB IKBKB AHCY SPHK2 FGFR1 RNASE2 PTGS2 MST1R AGTR2 PIK3CD EDNRB PLAU HEXA HSD11B1 GABRA1 PDE4A SLC5A1 PPARD IMPDH1 TACR2 CA2 MC4R SCD FABP4 GNPAT TYMS JMJD1C ATIC SNCA CACNA1H ABAT LTB4R CELA1 MMP2 MAP2K4 KLK2 CASP6 HCK MMP16 MDM4 PRKCA LPAR1 CYP1A1 ADA SLC15A1 SSTR5 GRM3 GPR88 SLC22A2 CCR2 PDE7B CPA3 CYP2D6 SLC16A1 ROCK1 CA6 KDM4D TERT MLNR NR1I2 TACR3 SSTR1 P2RY10 HLA-A PREP MTNR1B HDAC8 ABCB1 GNRHR PGR DRD2 PRKCH MPI JAK2 ABCC1 XIAP SLC6A3 AMY1A ADRA2A ADAM9 MAP3K15 KDM5B RXRA TRPA1 ECE1 EPHA5 GCGR CHRM5 DDO ALOX5 SQLE MMP8 GSK3A AHR ACLY MMP7 GABBR1 EPHA6 CDK2 L3MBTL1 ALPL GPER1 SLC6A13 DPYD LPAR2 MT-ND4 MYLK AMY2A CES2 SLC5A4 SHH GRIK1 CTSC MMP9 GRIK5 EPHB4 PTPRS EPHB2 CAD ADK S1PR1 KDM4B ACE HTR7 ICMT TYK2 TPSAB1 DRD1 TNKS MME GALR1 PLA2G7 PTP4A3 BLK EPHB3 MAOA AVPR1A F2RL1 DYRK2 CTSV CSNK1D MAPK11 GHSR F9 KMO SLC29A1 ZAP70 CTSL GSTK1 SLC5A2 GAPDH EGLN3 IGF2R ADSS2 IGFBP3 ITPR1 MAST1 HPGD PKM RPS6KA1 RGS4 WDR5 CTSE HTR1D AGTR1 HSD17B1 GRIK3 BIRC3 CDK8 SHBG CPT1A ADRA1B CDC25A MDH2 OPRD1 AURKA IRAK4 HAO2 GGH RXRG KCNH2 MAP3K13 TRPV4 ASAH1 LIPE WEE1 LGALS3 NPC1L1 MAPK3 PDE4B RPS6KB1 EPAS1 KDM5A SETD2 ADAMTS5 STK39 PDPK1 AKR1B1 PRSS1 DYRK1B NPEPPS CLK4 RARB KCNA3 GRM5 CCR1 HSPA8 TPMT PSENEN HCAR3 INMT CDK1 EPHA2 PER2 FURIN KDM5C NMT1 TACR1 CA9 PTGER2 FOLH1 OPRK1 CXCR1 PDCD4 EIF2AK2 PPP5C MTNR1A PIN1 SLC22A6 PTGES KAT2B PLA2G4A GRM2 ATP1A1 SAE1 MAP3K11 EGLN2 GRM8 P2RX3 PIK3CA BRAF GUSB ALOX15B GRM4 FFAR1 IL2RA MCL1 HTR6 FGF1 EIF2AK3 KCNJ1 TYR CFB PPARA ILK CTSA PAOX ADORA2B HSD17B2 RNASE1 RPS6KA3 IMPDH2 TBXAS1 CHRM3 CYP17A1 GRK2 SLC6A1 NPBWR1 BAD GSTA1 ADAM17 FGFR3 EGFR CAPN2 RAPGEF4 AKT2 USP13 KDM1A NAMPT C1R ALDH2 CCR3 SRM CBR1 JAK1 AVPR2 HIF1AN PPP1CC MAPK14 IDH1 RIPK1 ACP3 PDYN MEN1 MELK PIK3CG ADRA1A NFE2L2 AKR1C2 DYRK1A CA7 RORC SLCO1B1 NAE1 XPNPEP1 SBK1 VHL SLC18A2 GPR35 RAC1 HSP90AB1 AKR1A1 IL1B EBP GCK CYP24A1 SERPINE1 MAP3K8 GPR55 RNPEP SMYD3 IL2 CILK1 MAP4K4 RRM1 PLG DLG4 PLA2G5 RAD51 MPO RBP4 GSR NEU2 NISCH GLRA2 KDM4C PRKD3 BIRC2 HRAS PRKAA2 FADS1 HMOX1 IDE PIK3R1 GRIK2 IGFBP6 TREH CFD GPR17 CYP2C9 POLA1 F10 CTRC CASP8 MAPKAPK2 GSTP1 SLC6A12 RXRB CYP11B2 CNR2 TOP2A TOP1 ACACB GFPT1 NOS3 TH YWHAG CYP3A4 ABL1 RARG DUSP3 PTGS1 PDE3B EP300 HRH3 SMO CYP1A2 PRKCD CBX4 CAPN1 FLT3 SLC13A5 ALOX5AP PYGL DPP7 PLA2G2A TTR FAP CACNA2D1 SOAT1 PSMB5 KIF20A PI4KB ERAP2 SERPINA6 CHRM4 OGA NQO1 BBOX1 GRIA4 SETD7 TSPO GLO1 PLA2G2C FLT4 S100B RET CPA1 TNKS2 CCR5 GPR84 HTT PTGDR2 MAOB PGD FLT1 EPHA7 KIF11 AKT1 ADRB2 KCNA5 ADORA2A PRP4K ROCK2 CA1 INPP5A HEXB JAK3 ACER2 DAPK1 CAMK2B CYP2J2 ERCC5 FTO SI SYK SIGMAR1 PDE3A EGLN1 ERN1 MCHR1 DRD5 ERAP1 CYP19A1 EPHA4 AMPD1 ACP1 CYP51A1 DNMT1 LIMK1 HGFAC GAA CBX7 MAP3K10 MMP3 GBA2 BHMT VEGFA CACNA1C AXL GCLC PTAFR NUDT1 MIF PIM3 TNF FBP1 INSR AKR1C4 GSK3B TBXA2R NOS2 MGAM HSD17B7 PTGER3 CPT1B LPAR5 OPRM1 GBA1 ADRB1 NTSR1 AURKB P4HTM NOS1 FUCA2 PAK4 PTGER4 OXSR1 TAAR1 LPAR6 KDM3A LCK ACVRL1 MMP1 ABCB11 DHFR DDAH1 ADCY10 GABRA5 NEU3 APP KDR HTR2A ITGAV HPGDS FDPS NTRK2 UGT2B7 CPB2 SELP CHEK1 SLC8B1 VCP PABPC1 DNPEP NOTUM MPG MAPK10 GRM7 HTR1A GPBAR1 SLC1A2 CPN1 ADRB3 L3MBTL3 FABP5 PTK2B PDE7A POLG TK2 MAPT GRK6 HDAC6 GLRA1 CASP3 KISS1R CACNA1B BACE2 ADAMTS4 PHKG2 ALK SLC25A20 PSMB2 LPAR4 CHRNA4 PTK6 MAP3K14 MGLL SLC6A2 PYGB SPHK1 CASP4 HTR1B PRCP CDC45 EHMT1 KYNU FPR2 PDF SLC22A12 MMP12 LPAR3 ALDH1A1 NTSR2 NFKBIA P2RY1 HRH2 ST6GAL1 GRM6 PON1 PAM HTR2B

Column: mmc7.xlsx-GeneCards-SearchResults-Gene_Symbol; mmc7.xlsx-venne-GeneCards数据库
Genes (983): RAG2 IFNA1 WAS COQ2 KLK1 AFP CSMD1 UNC13D EPCAM AGER ORC1 GUSB CIRBP RPLP2 SLPI TKT H3-7 MCL1 STAT5B PTPRC IL4R FCGR3B EIF2AK2 SP1 MKRN3 CHRNA7 HLA-E CD80 ALDOA HLA-DQB1 PALB2 SIGLEC5 ALOX15 IL5 VIP ZNFX1 COL4A3 NID1 C4A PNP TSPAN4 DNAH8 PNPLA2 ACSL4 SH2D1A TOMM40 GATA2 CD3E BZW2 POLR2B LDB3 COL4A2 TNFRSF17 MYO5B TLR9 TNFRSF10B ITGB2 SERPINA1 PGR FCRL4 TCL1A CTSB INS MUC5AC FANCL GPT SPI1 H2AC14 CD1A SOD2 PMP2 DNASE1 PSMB8 FURIN SH3BP5 PCNA TTC7A CP EP300 NDUFA10 OGA CXCR2 APP PDGFRB KLRC1 KCNH2 CYCS ITGA4 TP53 P2RX7 MME CD5 WDR5 UMOD CALCA CD86 MMP3 CYBB HMOX1 CD19 MAPK1 ADPRH TUG1 TGFB3 ACTB IDUA KLRG1 MARCHF8 HYOU1 IL10RB GALNT3 SNAPIN RASSF1 VIPR1 GSTM1 ANXA2 ATF6 WRN CTLA4 ACE2 STIM1 CD247 TNFSF13B FOXN1 S100A12 CDKN1A TPSAB1 CXCR1 GNPTAB HPRT1 TYK2 BLZF1 ISG15 CDC25C RNASE2 LAMA3 RAG1 ENO2 LIG3 THY1 HP CALCOCO2 SERPINA7 RPGR CCL5 CHEK1 LAT BYSL LILRB1 MAGT1 ADRB2 SOCS3 TEC IL2RA PPIG JAK3 CFI SERPINA3 EPHX1 CDKN1B MKRN2 SLC39A7 H2AC16 ATM SCGB1A1 ADAM17 LAMA5 CYSLTR1 TGM2 LTF SELL VKORC1 PIK3CD RFXAP FN1 RPN2 POLD1 KLF6 TINCR CCL4 EFS CD36 CD14 CHCHD3 TFDP2 MKI67 IL10 MYLK ADAM33 LCP2 ICAM3 CDC25A IL1A MTHFSD AICDA SYNE2 PTGES3 METAP2 CCR6 XRCC5 BOLL ATP4A ITGAV IL21R GATA3 CACNB2 SOD1 OCRL H2AC15 PTGS2 PRKAR1B HBB CTPS1 SFTPC STK4 SEC23B IL15 SERPING1 CARD11 MMP9 SERPINE1 SOX2 VEGFC ATRX SGK1 LGR5 CHID1 MMP12 MAPK14 COL4A5 SNAP47 HGSNAT PML NT5C1B ERCC6 OTC CCDC40 SYNJ2BP BAP1 BCR LAS1L GZMK G6PD HSPB1 TAC1 DNAAF5 PPIB B2M CDCA7L PLEK PRKCD PDE4A CRYAA HSPG2 NDRG1 STXBP2 NME4 ICAM2 LALBA CD79A KLRK1 NPTX1 ICOS RPS20 TG ICOSLG TOP3A PMPCB STAT1 MAF ITGAL CCR5 AP2A2 CSF2 IL12B IL18 NOTCH1 TLR2 KLRD1 NOS1 GM2A KRT14 TNFRSF13B DNAI2 N4BP2L2 CCN2 E2F1 CCL3 RAD51 ADA EGFR DEFB4A BACH2 NMB CDKN2A HOXC6 DOP1A CLDN1 FCGR2A ATG5 MAOA XPA PLEKHO1 CWC15 TXN ARSA CYP2A6 AR CCL20 RFX1 MUC4 HELLS IGK HDAC2 SERAC1 C5AR1 AHSG CCL17 RFXANK ACTC1 TP53BP1 AGK MUC7 HRH1 CXCL8 SFTPB PGK2 IL27RA MBTPS1 CD79B TIMM50 PFDN5 RCAN3 NLRP3 PRKACA PSAP ITGB3 F2 MRE11 TNF TIMP3 IL9 MDM2 TNFSF12 UBE2N FAS TLL1 IGF2R EFTUD2 MANBA CD28 AHCY RNF128 ACTN4 GATA4 RAD51C TOR1A SLC34A1 KPNA2 HOXD13 DOCK8 DCAF8 MSH3 OPA1 NPHS1 RFX5 C1orf162 MALT1 CREB1 NCOA5 GSTP1 MYC LTA4H ISLR FCGR3A BET1L IGLL1 PTGS1 ARSB SFTPD BPI PIK3CG FGF23 GC NOMO3 ISG20 DPP4 CCR8 SLC46A3 PMS2 CXCR3 ABCA3 HDAC1 PTCH1 SMC1A CFH ST3GAL4 ZYG11B BMP7 LTA DCLRE1C LCP1 CIITA GALE BMP6 LMX1B TTN CTCF FXN BAK1 ABL1 BMX CD1E CR1 IL26 SLC5A1 KITLG PGF NPY LCK MUC1 HPGDS PRKG1 PPP1R15A AGRN IKZF1 METAP1 GLI1 SCNN1G IL17A NPM1 RIPK1 JAK1 RO60 MARK3 NBN CHD7 PLK1 SDHB CXCL9 H2AC20 ANPEP MMP1 SETDB1 MYH7 TACR1 TRPM7 TGFB1 PARP1 CD44 ZAP70 BCL2 CD81 H2AC17 HAVCR1 GSN CAMLG SCNN1A FANCI COL2A1 TOP2A CDHR3 ERN1 HRH2 MTHFD1 PIH1D1 IL12A CTSD PPP2R5E ANK2 COL4A4 HSP90AB1 COL4A1 GLB1 PABPC4 CTSG ARL2BP RMI2 OPRK1 SYK SHH TRIM21 SGSH EIF2S1 PECAM1 GZMB HLA-A MIF4GD TMPRSS11D EGF HSFX1 AP2B1 PPT1 LRRC8A EDN1 FLG CYP2E1 NKX2-1 CD40 RAD50 SERPINA6 GLI2 POP1 BRCA2 NOD2 SIRT3 BLM DHPS PIK3CA AKAP9 AVP S100A9 MACROH2A2 HSPA4 ITCH H2AC21 MYH9 TNFSF13 WT1 IL2 GAPDH IFNB1 COPB2 LMO2 PRDM1 MMP8 BAX LIG4 HYAL1 PDHA1 IFNAR2-IL10RB CYP1B1 TPI1 TMPRSS15 LBP DNAH11 MCOLN1 STX11 PLA2G6 ZCRB1 TLR4 AIM2 ALOX5 ATF2 SMOC1 CUBN ICAM1 MGMT MECP2 PROM1 TNNT2 XRCC4 HFE DDIT4 ODC1 CD70 VWF SPINT2 SLC20A2 SSB FOXP3 TGFB2 FLT3 CYP2C19 APTX IRF2BP2 SARM1 DNMT3B BTF3 RYBP NQO1 C3 BDNF FEN1 BRAF BMP4 CCL11 POU5F1 TCF3 APOL1 AHR FGF10 GYPA ENO1 MAN1B1 IRF4 TNFRSF1A TFAP2A CFP HGS GSR INF2 CXCR4 IL3 IL6 STAT3 GAS6 TNFRSF13C MSMB HSFX2 CAMK2D LEPR CXCL1 STAT5A IFT81 SLC17A5 MUC3A NR3C1 IMMT AKT1 MEFV ITPKB DNMT3A DDX50 LCN2 ORMDL3 EIF3F ZBTB38 CD27 TAP2 POSTN EHMT2 TMPRSS9 XDH PPIA EPX CBX5 PDGFRA NAGLU FZD8 BAG6 SERPINB1 ITK LRBA RSPH9 CD8A CD3G FPR1 MARCKS PGM3 CXCL12 VCAM1 RAD17 CD1B CD69 NCAM1 SLAMF6 IL1RN DUSP1 TSLP STAT6 FOXO3 YWHAE CCL2 SCNN1B IDS FAHD1 FANCD2 GK ETS1 FGFR1 IL2RG CYP3A4 CD38 CD34 IL21 TF MGP SELE VCP ANXA5 UHRF1 APOE OCIAD2 POLR2L FKBP1A DAPK1 TBX21 GLA COQ8B M6PR CYP1A1 MAP2K4 TTF2 ITGAX H2AC13 DEFA1 PRB2 PSMC4 ARMC9 PNKP NAE1 FUT3 SETX LIG1 F2R NOS3 RBBP8 CD151 LEP HLA-DMA NOS2 PTGDR2 TBCB PPIH AIRE ATP12A DNAI1 CORO1A CARMIL2 MDC1 ZNF410 RPA2 PODXL ZCCHC3 STT3B DENND2B CSN1S1 CD1D TPSB2 BPIFB6 ELN TRAF6 IL2RB TMEM70 MS4A1 BCL11B CDK2 OMP TUBG1 DNM3 TAPBP SMARCA4 KNG1 GZMA TPP1 CD2AP SUV39H1 CCL24 ACE LYN TBX6 ADA2 MBL2 TTR STX5 TLR7 H2AX GRP IL33R GNS DEDD2 FCRL6 IGBP1 DNMT1 OPRM1 PSMA2 LMNA CFTR CYP2R1 EXO1 F2RL1 PITRM1 ELANE TNFRSF8 GABPA SUZ12 HBEGF SLC34A2 XRCC6 SIRT1 HESX1 DKC1 REN PRTN3 SRC CXCL10 CRAT NPHS2 NPHP3 ADISSP TAFAZZIN DEFA5 PAX2 MUC5B H2AC18 B3GAT1 TMPO ATRIP TIMP1 DNMT3L ACAT1 DNAH5 IVL COPA BTK C4B LIF TOPBP1 FYN IL16 JUN CYP2D6 KCNQ1 RMI1 ARCN1 EXTL3 CCL22 DCTN2 JMJD6 IKBKG IKBKB NPSR1 CR2 AREG SFTPA1 CD3D MGST3 SMPD1 H2AC11 ZBTB24 EZR ARL4D CCL7 CCR4 CFHR5 TXK IL4 CRP IL33 BRCA1 IFIH1 SMARCA5 IL10RA CCHCR1 TRPV1 IL13 GSTT1 SLC20A1 BCL10 CACNA1D ATR TLR3 FLT3LG RNASE3 FLNA PI3 PIM1 STK11 PSMB9 SLC34A3 U2AF1 LACTB CAT ZBTB25 HLA-DQA1 BLNK C11orf65 VAMP7 HLA-DRB5 KRT18 MB XRCC1 CCL26 ALB HSP90AA1 IL7 ASZ1 IL17RA SYNJ1 PTGER1 TAP1 PRKAR1A FCER2 TNFRSF9 IFNG NFKB1 COL20A1 PTGDR ALMS1 CRLS1 CD4 MUC2 CD40LG H2AC1 THBD RSRP1 RPS17 IL1B TPO TERF1 FHL2 DDX1 LCN1 GALNS CSF3 DNAAF2 MRPL28 SPTAN1 PRKDC PKD1 MNAT1 FCHO1 DDAH2 SAA4 PTEN ABHD17A CSF1 XIAP CXCR5 SLC11A1 CDIPT CCR7 DGKE PRKCA PIK3R1 PLCG1 VEGFA BMP2 MARK2 OPA3 PLCG2 TFF3 NOMO1 CCR3 NFKB2 TUSC3 H2AC12 IL7R GGT1 ITGAM IRF1 CACNA1S MMP13 FGF2 DEFB1 RSPH4A NHEJ1 CD163 MPO CEBPB PDIA3 KRT19 EIF4B MAPK3 MAOB LRP2 WDR48 CHMP2B IFNA2 SMARCA2 AK2 ATP5F1D PRG2 SH2D3C FAH CASP3 NPPB IREB2 MAPK8 SPAG1 NFE2L2 DHODH CDK1 CHEK2 HLA-B IL18R1 NEU1 PPP4C NOG DNA2 SERPINB4 S100A8 SAA1 CNR1 BRF1 RPA1 CACNA1A PSMA7 CACNA2D1 RAC2 PHYH DNASE1L1

Column: mmc7.xlsx-OMIM-Gene-Map-Retrieval-Unnamed_5
Genes (191): PIK3C2B ISG15 DDX1 WASF2 IRF2BP2 DUSP10 TNFRSF9 PTPRC KIF1B HIVEP3 MYCN SYTL1 SLAMF1 HADHB PLA2G2A REL CMPK2 CPT2 TNFRSF4 DDX20 GTF3C2 HDAC1 ATF3 MXRA8 FCGR2B FLG ATF6 EVI5 MTHFR SDC1 PTPN22 AIM2 CD1C TOE1 WARS2 FBXO6 ACBD3 LGALS8 IKBKE KIAA0319L ADAR TPM3 EBNA1BP2 CHI3L1 AMPD1 RNF115 IFI44 CFHR5 FASLG FLVCR1 CTPS1 CFH ZMPSTE24 MEIS1 SDC3 NRAS APOA2 RAB4A TNFRSF14 FCGR1A CD247 ZNF683 KLHL27 FCRL6 AGMAT RFX5 IFI6 LMNA TARDBP RPE65 ZC3H12A FCN3 ACTN2 CFHR1 IL19 IVNS1ABP TTC7A CR1 MAPKAPK2 UQCRH MYSM1 NR5A2 YOD1 RUMY1 LRPPRC FGR LY9 CD46 OR14I1 PTGS2 KDM1A GALE PTGER3 CD55 GDAP2 RNASEL RPL22 GBA1 PRDM2 JUN SMC6 PIK3CD TLR5 BATF3 GFI1 TRAPPC3 ADI1 MTOR EIF2B3 LTAP1 RAD54L ABL2 TNFSF4 SLAMF7 SKI HNRNPU GPATCH3 CR2 TRIM54 DNMT3A CFHR3 IFI44L SIKE1 MYCL PNPT1 LYST MOV10 KHDRBS1 VPS72 FCRLA RBM15 LAMTOR5 IL10 FOXN2 TRIM63 NCF2 XPR1 IFNLR1 SPAST NLRP3 TARBP1 SLC16A1 POLR3C UROD CD244 MPL TRAF5 FCMR SETDB1 EPHA2 ACKR1 WDPCP SDHC CD48 FCGR2A AKT3 SLC2A1 EIF2AK2 SELENON ALK NECTIN4 ACTR2 LCK TNNT2 TENT5C SORT1 FCGR3A RSAD2 SLAMF6 SDHB IGSF8 EML4 F5 C1QA NBAS RC3H1 PHF13 ACADM NLRC4 VRK2 F11R IL6R RNASEH1 FBXO2 BCL10 SLC5A6 RORC XPO1 CCT4 FCRL4 HAX1

Column: mmc7.xlsx-venne-OMIM数据库
Genes (196): LRPPRC APOA2 FLG NRAS MTOR IKBKE RSAD2 LY9 WDPCP ACTN2 GBA1 TARDBP TRIM54 IFI44L FCMR TOE1 ZNF683 ALK AIM2 YOD1 RNF115 RNASEH1 AKT3 SYTL1 TRAF5 SDHB MYSM1 SPEN CD48 PIK3CD CHI3L1 TRIM63 ACBD3 MPL KIAA0319L CMPK2 CR2 LCK FCRLA AUH SLC2A1 FCN3 UQCRH SLC5A6 JUN RAD54L FCGR2A GPATCH3 CFHR1 VRK2 HAX1 SELENON FBXO2 RUMY1 HADHB ISG15 NLRP3 PTPRC LGALS8 SETDB1 TNFSF4 TRAPPC3 ABL2 BCL10 DNMT3A FCRL6 LMNA HIVEP3 ZMPSTE24 NLRC4 IFI6 GFI1 SIKE1 IL6R CD46 DUSP10 GDAP2 NBAS ADAR XPO1 NR5A2 SMC6 REL LTAP1 GTF3C2 SLAMF7 C1QA KLHL27 CD55 CFL1 LYST CTPS1 ACTR2 TARBP1 MEIS1 AGMAT CD247 IRF2BP2 IFI44 POLR3C ZC3H12A SKI FCGR1A NCF2 IVNS1ABP PTPN22 CFHR3 VPS72 SDC1 RC3H1 GALE MOV10 IGSF8 SLC16A1 RBM15 TNNT2 PTGS2 PNPT1 EML4 MAPKAPK2 TPM3 OR14I1 MT-ND1 PIK3C2B ATF3 PTGER3 ADI1 SORT1 IL19 SDHC TLR5 SLAMF1 FCGR2B RNASEL EIF2B3 KIF1B SLAMF6 KDM1A EPHA2 AMPD1 WARS2 CCT4 KHDRBS1 XPR1 ATF6 RORC F5 FGR F11R FLVCR1 UROD MYCN CD244 IFNLR1 LAMTOR5 PHF13 MXRA8 EVI5 RPE65 IL10 DDX20 CFH CR1 DDX1 SPAST FOXN2 RAB4A WASF2 MYCL PRR4 PRDM2 HDAC1 EIF2AK2 BATF3 CFHR5 ACKR1 TTC7A RFX5 TNFRSF4 SDC3 TNFRSF9 NECTIN4 ACADM HNRNPU PLA2G2A FASLG TNFRSF14 FCRL4 CD1C FBXO6 CPT2 FCGR3A MTHFR EBNA1BP2 RPL22 TENT5C
